Paper: PMC4065360
Source: Rummagene, which extracts columns of genes from supplementary tables. Genes are given as human symbols even where the study used another organism, and not in the table's order.

Column: ejn0039-0744.nxml--Gene_Name
Caption: there were a number of interesting genes among those with an unadjusted P < 0.0**1**  Genes with changes in expression (unadjusted P < 0.01) from the microarrayPTPRQRPRMENPP2PAQR9SCARA3LRPPRCGM1027FRYTUBA1AREEP66330409N04RIKGRXCR1HAUS1CXADRCALB2HS6ST2HSD17B7TCEA3CYLDFAM177aGHSRMYCL1HSPA2ACCN2ASAP2ANO1SLC25A5MARVELD36030405A18RikTMEM25C030014I23RIKNFE2L3KCTD3AFTPHKIF2APRKCDBP2810011L19RIKANGPTL2CHRNA1SEMA3EERLIN2OTOFHDAC2KCTD14LRRC24TLN2CHRNA9
Genes (41): LRRC24, TUBA1A, KCTD14, HDAC2, CXADR, CHRNA1, GHSR, ERLIN2, ANGPTL2, ASIC1, RPRM, AFTPH, NFE2L3, FRY, GRXCR1, MYCL, TCEA3, PTPRQ, HAUS1, MARVELD3, CAVIN3, REEP6, TLN2, ASAP2, LRPPRC, KCTD3, ANO1, HSD17B7, SLC25A5, ENPP2, SEMA3E, HS6ST2, CALB2, HSPA2, OTOF, KIF2A, CYLD, SCARA3, CHRNA9, PAQR9, TMEM25
